Paper: PMC13786717
Gene lists read by software from the paper's tables and supplementary files (Rummagene). Names were converted to human gene symbols, whatever the organism studied; row order is not kept.

Column: 12951_2026_4983_MOESM1_ESM.docx-2-Antibody
Genes (10): CCL2 CCR2 CD68 CD80 CD86 HAO2 HAVCR1 MRC1 SIRT6 TLR4
